Paper: PMC11963613
Gene lists read by software from the paper's tables and supplementary files (Rummagene). Names were converted to human gene symbols, whatever the organism studied; row order is not kept.

Column: 12943_2025_Article_2306.nxml-Table_4-Target_s_in_Wnt_Signaling
Genes (8): FZD3 CTNNB1 FZD4 WNT7A WNT1 WNT5A FZD7 WNT2
